Gene lists read by software from the paper's tables and supplementary files (Rummagene). Names were converted to human gene symbols, whatever the organism studied; row order is not kept.

Genes (1333): PDIA4, EIPR1, CAPZA1, VIM, HTRA3, PLOD1, TARDBP, CNN1, POLR1C, HSPG2, PTP4A1, TUBB4B, MYL12A, AHSG, CTHRC1, SNRPD3, SRPRA, DCAF1, SEC22B, TIMP3, PDLIM2, SRSF2, MORF4L2, ANKFY1, EEA1, RPS15A, PFKM, MSN, SGSM3, AP2B1, PRPF31, KRT10, SDC2, DDX5, UNC45A, STAT2, ANAPC7, MRPL14, DIRAS1, PSMA4, MAP4, MTHFR, MACROH2A1, PLS3, COPE, NTN4, PYGB, DHX29, KRT31, NXF1, ALDH1L2, EIF3L, PTGIS, LEKR1, ITGB5, SRP72, G3BP2, AP2M1, PSMC4, RPN1, ARCN1, PCBP1, UBR5, PALLD, EFTUD2, PABPC4, DNAAF10, MAK16, UTP18, NHP2, UTRN, WDR75, ACAN, KRT6A, ARF4, SPON1, NARS1, ILKAP, CDK11B, HNRNPH1, HAPLN1, KRT80, TRIP6, KHSRP, LTBP2, UTP4, SPOCK1, IMPDH2, EHD4, COPA, EIF5B, CNN2, EIF4G1, SMARCE1, HSPA5, HSP90B1, PHKA2, PGD, CFAP20, GPC1, SUB1, RPL14, SAFB2, LRRC59, ANAPC2, TMEM109, EIF4A3, CHMP4B, PPFIBP1, INF2, FMOD, PRKRA, PAK1IP1, RPS23, POLR3C, FLNB, U2AF1, ATP6V0D1, PLOD3, GNB1, ALDH1L1, GC, TNS3, CNOT12, CBR1, HSPA9, RECQL, ARMC8, LAMB1, ALDH9A1, ACLY, MRPS23, TPM1, CTNND1, SUPT6H, RTN3, COL3A1, KRT16, PLTP, PXN, RTRAF, CDC27, RPS17, RAB3GAP2, PI15, EIF3E, RPL34, PSAT1, HSPA8, C9, EXOSC2, PPIL1, AP1G1, GSDMA, PRSS1, GIT2, DCAF8, NRXN1, HNRNPU, CSNK1E, SSRP1, SYNCRIP, LMO7, IARS1, RPL7A, RTF1, H2AJ, SRSF6, BGN, YWHAZ, EIF2S3, ELN, POP1, RAB13, XYLT2, PXDN, MRPL18, AAMP, APOE, RPL32, GSK3B, SKIC8, HNRNPA3, EIF4A1, PRPF19, TUBA1C, FERMT3, KRT27, SERPINB12, CHTF8, APP, PRPF8, SEPTIN11, ARHGEF10L, IMMT, TUBB3, VPS16, YTHDC2, ARPC1B, NQO1, PRMT5, SPTBN2, THBS1, EIF3F, SNRPA, TBC1D2, RPS3, MAGED2, PTK2, PDLIM1, RHEB, CAPRIN1, TPM4, PSMC3, AHNAK, CPSF1, SORBS2, HMGA2, TMOD2, HNRNPA0, LIMA1, HNRNPL, RRP9, DMBT1, SLIRP, SLC27A6, MRTO4, HDLBP, HBA1, CD59, LCN1, PFKL, KCTD12, ST8SIA4, FAT1, RNH1, PRKCSH, MRPS21, UBAP2L, APOB, TRIM28, GFPT1, LCT, RPS14, TAGLN, MARCKS, BZW1, THBS2, PARVA, GCN1, TCP1, SLC25A1, ANP32B, HDAC1, ACTR2, OLFML3, RDH11, LGALS3BP, KRT5, UGDH, ZC3HAV1, EWSR1, POLR2B, RND3, YBX1, RAB8A, FASN, WDR36, MBNL1, POLR3B, EIF1AX, SH3GL1, KRT17, H2BC12, RPSA, COPS3, ARPC5L, DNMT1, TUBA1B, ABCE1, RAN, TNXB, TAGLN2, PIN1, SNU13, RPS15, UACA, CACNA1B, TOP2B, ITIH2, F13A1, POLR2H, TRIM26, FHAD1, MRPL41, COPS6, EXOSC6, AHNAK2, LMNB2, PSMA3, BRCC3, PPIB, IST1, CCN2, TRAPPC3, TLN1, YWHAG, ANXA7, FAP, XRCC5, EIF3K, EML4, UTP15, FXR1, RPS3A, CAPZB, SNTB2, CSDE1, PDLIM7, CLDND2, PSMB4, CDC42EP1, PKM, EPB41L2, POR, KIF5B, GEMIN4, SUPT16H, ACTN4, CERT1, KRT4, ALDH18A1, ANGPTL4, CTPS1, SNRNP200, VPS29, TPM3, RAB5C, MAP7D1, FUBP1, GOLGA3, KRT84, RO60, PLOD2, RPS13, EIF2B3, PCBP2, DHX9, ANAPC4, ANKRD44, CISD3, FKBP9, SPCS2, GFUS, PSMD1, IKBIP, ZYX, COPZ2, RPL13A, CDC23, WDR12, PPP6R3, PGAM1, LARP1, HUWE1, SRP14, F5, UTP6, HP, HECTD3, RPS28, TGM1, ATP6V1B2, VPS33A, MOV10, ITPR1, PPP1R18, MRPS26, SAR1A, RPL7, EIF3I, CTNNB1, PRSS23, RPL6, EIF4H, ARPC4, BYSL, HMGN4, ARHGEF2, RPS26, SSR4, UBE2O, PELO, APLP2, SRP68, C3, EXOC2, TGFBI, ATP1A4, VPS35, NEXN, HNRNPR, ATP2A2, CCDC124, ARMCX3, PWP1, ABCA12, EIF2S2, MYO1C, CHMP2B, GPS1, KRT86, NCAM1, CCN1, TOLLIP, NOL11, CSNK2A2, TBL2, MRPL47, FBLN1, COL6A3, NEK9, COL6A1, F10, RAB11B, CTNNA1, GNL1, PSMA6, TJP1, RHBDL3, CFL1, S100A16, EEF1A1, CALR, ADD1, SEPTIN9, SERPINA7, DHX15, LGALS8, ITGAV, MRPL46, TRIOBP, HNRNPM, COL15A1, CSNK2B, NOP53, RAP1B, NRP2, ALDOA, AHI1, DHX36, P4HA2, DCD, S100A6, CAVIN1, PHB1, RAB23, GALK1, RBIS, TBL3, COL14A1, AXL, SERPINE2, NOC2L, LARS1, PSMB6, RARS1, HDAC2, CALD1, PRKDC, CAPN2, NOP58, ITGB3, MYLK, FLG, SMAD3, RPL21, H1-2, HSP90AA1, USP24, WDR82, COL5A2, ENO3, ZNF593, S100A9, TG, TRPT1, DNAJB11, MRPL19, RPL35, EEF1B2, COPB1, BABAM2, ARL8B, IGFBP5, FGL1, COL1A2, DHRS7B, AK1, GTF2F2, RPS18, ALYREF, GGCT, SKIC3, HMGB1, NEK7, STAT3, RCC1, RPL18, MRPL16, SCP2, FRYL, ATL3, MRPS7, RPL31, AP2S1, LMNA, RHOG, NACA, SRSF1, C4B, PRKAR1A, SLAIN2, SEPTIN7, FGG, CRYAB, APOD, YWHAE, CKAP5, RPLP0, DPYSL3, PFKP, COPS7A, CASP14, TTN, PSMD5, ECPAS, SEMA3B, NOP14, SPARCL1, ACTL6A, BRIX1, TNPO1, RRP1, NID2, CACNA2D1, LMNB1, CYB5R3, TPI1, P4HB, RUVBL2, EPRS1, MYOF, EEF1G, TALDO1, LDHA, ANXA2, DEFA3, IGF2BP2, CEMIP, SF3B3, LPP, THRAP3, KRT73, EXOSC4, PPP1R14A, FUBP3, RAI14, EFEMP2, SNRPD1, RPL29, GOLGB1, CCT4, MRPL13, GTPBP4, TMEM214, KRT78, SERPINB4, CTSB, PLG, PTGES3, HBB, GSTA5, EDIL3, ANXA5, RPS27A, RPL27, MYL3, AFAP1, COL18A1, COLGALT1, AHCYL1, TRIM25, MFGE8, HMCN1, EIF3C, IGFBP2, LRPPRC, RAB6A, ANAPC1, H3-4, PSMD11, CNOT9, SBDS, RPS10, VLDLR, ITGB1, AP3M2, TBCB, FST, HNRNPA2B1, TLN2, PRKAR2A, DARS1, LGALS1, ATP10A, UBTF, HSPA4, KPRP, RPL23A, PPP2R1A, CYFIP1, TES, SERPINH1, PDGFRB, FLII, IPO5, KRT2, VCP, NOTCH3, RPS20, PES1, COL8A1, CDC42BPA, PSMB1, NEMF, DIPK2A, CSTA, ZZEF1, RPL36AL, AGRN, H1-5, NAT10, CORO1C, RPS12, SND1, TF, CHCHD1, ELOB, RSU1, GAR1, PURB, PRDX6, ACTC1, VBP1, TOMM20, LMCD1, NPM1, ACIN1, NDUFA7, XPOT, PSMB5, SERPINC1, ACO1, IGF2, RTN4, MYO1B, PRSS3, RPS27, ST13, LAMC1, RPS27L, ITGA5, SPOCK2, WNT5B, SPTAN1, RPS2, S100A13, EMD, SEC31A, DIS3L2, SRRM2, TPD52L2, SRPX, RRAS2, VTN, DNAJA1, PPP1R12A, PSMD3, SLC3A2, PPIA, DDX21, RIT1, DECR2, CCDC171, SNRPB, RPS5, EIF3H, POLR2E, FHL2, CLEC11A, HSPA1A, IGFBP6, BAG2, ANAPC5, SEC13, RPL26, TSN, SNRPF, RACK1, MRPS12, MRPL22, ACTR1A, PGRMC1, PSMA7, VDAC1, PDCD6IP, ARPC2, EXOC4, CCDC80, SNRPA1, EIF3D, DIP2C, MAP4K4, SF3B2, CLCF1, RPL22, MACROH2A2, PCLO, LASP1, GAS6, ASS1, ILF2, ATP5PO, NIBAN2, H4C1, PADI1, CAMK2D, GPX8, FGF2, SRSF10, RPP30, ROCK2, TFPI, HK1, PPP6C, ALPL, EHD3, CD109, CRTAP, RPL10, PAWR, EIF5A, PSMD13, CHST3, SPRR1A, YBX3, EHD2, MRPL33, HSD17B4, SNX29, PPM1G, ENO1, CCAR2, FHL3, PSMA1, SF3B5, SORBS3, CLEC3B, HMGB2, PSMD7, MCAM, ETF1, GDI2, PSMD12, SLC25A6, CSRP2, IPO7, NID1, DDOST, PDCD10, PRDX5, DSTN, C1orf122, RAB14, GTF2A2, ACTR3, MED23, MRPS34, TBC1D17, AP3M1, ANP32A, WASHC4, CALHM2, UBE2M, ARF3, PTX3, WDR74, COL4A1, RFTN1, KRT85, GRIN3A, MACF1, SAP18, GTPBP1, DDX56, NT5E, KPLCE, RPS8, THY1, GAPDH, HNRNPUL2, POSTN, COL5A1, PSMA5, RPS19BP1, C8B, S100A11, NRDC, MYH10, BUD23, MTOR, DLST, CD2BP2, WDR91, COL9A1, AP2A1, LOX, ERC1, SEMA3C, NONO, DYNC1H1, PPP1CA, MVP, GPX4, DKC1, FAM120A, PHLDB1, GPC3, PKP1, PSMD9, SF3A2, PRMT1, DRG1, SERPIND1, H1-10, DSG1, CTSD, DECR1, RPL19, PLXNB2, VASP, USP9X, APOM, TUBB1, SMC4, GDF15, MASP1, HSP90AB1, USO1, HNRNPH3, LIN7C, ARF6, SUPT5H, TUBB6, RELCH, IGFBP7, DDX1, HNRNPK, DSC1, GMPPA, HADHB, TNS1, RPL22L1, HNRNPUL1, GANAB, NUDT21, MYBBP1A, SART3, CXCL12, DHX30, COL4A2, RPL10A, COA3, BCAP31, COPB2, VAPA, CDC16, RPL28, CLIP1, RANGAP1, PODNL1, DDB1, RRBP1, IGFBP3, IFT81, SULF1, SGPP1, ITIH3, YWHAQ, EML1, MAPK1, SMARCA1, FGB, HNRNPA1, CAT, ATP5F1A, RALY, P3H4, S100A14, CNOT1, KRT13, ANXA1, AP2A2, UPF1, FBN1, PRPF6, BMP1, ITGA3, RPL38, CDKN1A, HMGA1, FLNC, CCT6A, YWHAH, S100A8, SNRPG, CLIC1, PSMA2, WDR18, EIF3B, MAP1A, RPS29, LYZ, WDR1, DYNC1I2, NOL6, SF3B6, MRPL11, NCKAP1, CNN3, WNT5A, FLG2, CC2D1B, RPL17, CMAS, NT5C2, EIF5, SYNPO2, TGFB1I1, IPO9, CLIC4, IQGAP1, TFRC, ANKRD28, RUVBL1, RPS16, GNAI3, MYBPC3, AP3S1, RHOA, VPS26A, CLTC, MAGOHB, FRY, EEF2, RPL30, ACTN1, FHL1, FN1, TUT7, CCT2, VCL, CCT7, ARG1, PSMD14, UBR4, CDC42, TGM3, SF3A1, MRPS22, MEGF6, IPO4, S100A10, MPRIP, PPP6R1, NOP2, EIF3G, PGRMC2, PELP1, PHGDH, PGK1, KRT9, RPL8, KANK2, BRD2, WASHC5, RPS24, DDX6, CSRP1, GLIPR2, FAM32A, EIF6, UXT, CKAP4, HNRNPC, UCHL1, CCT5, SPTBN1, PRDX1, SF3B1, EIF2B1, KRT18, EIF2B5, TFAM, FERMT2, CAV1, RAB18, CAPNS1, RAB10, EIF4G2, MOB4, PRPF38A, VAPB, NUCLEOLIN, PSMC2, STRIP1, COPS5, PLIN3, RPS11, CSE1L, RPL26L1, RPL11, APRT, NOP16, TNC, CAVIN3, POP5, PCMT1, IMP4, STRN3, CRLF1, COMT, TUBA4A, SHMT2, FRZB, EEF1D, MAP1B, VDAC2, RPS9, ALCAM, TBCK, ALOX12B, RPL4, PSMC6, KRT14, DCN, ITIH1, FAM120B, RALA, LDHB, NUP93, DST, PPFIA2, PIP4K2A, P4HA1, SERBP1, H2BC11, ILK, KRT1, ZRANB2, GSPT2, ARHGAP24, EIF2B2, CAND1, PDIA3, CACHD1, ADAMTS1, ACTG1, MTAP, PYCR3, LRP1, RPL18A, NUCKS1, SNX3, COPG1, NAA15, MICAL3, PSMD6, GPC6, RSL1D1, ARIH1, EML3, EIF2S1, SFPQ, MATR3, SEC23A, FBLIM1, HRNR, CHMP2A, CIP2A, PTCD3, CAPN1, FKBP10, MPG, MTA2, TMA16, AP3B1, PML, WDR43, XIRP2, ACP1, CSK, COPS4, DSP, RBMX, SRSF7, F2, PDAP1, EIF2B4, RPS7, LTF, PARP4, RTTN, SRP19, RAC1, FYTTD1, AZGP1, KRT77, PFN2, JUP, DPYSL2, FBL, AKR7A2, ACSL3, PDLIM5, RPF2, FANCA, C1QBP, SMARCA5, DBN1, PRDX2, REEP5, COL12A1, SLIT3, DCTN2, TNNT2, SRM, EZR, GNAI2, CCT8, RPS6, COL1A1, SF3A3, RREB1, RPL23, PTMS, PPP4C, HNRNPD, RPL5, NAP1L4, SEPTIN5, ABI3BP, KRT19, F8, STAT1, HP1BP3, UBL5, SNRNP70, XRCC6, IFT56, RBBP7, VCAN, PSMC5, RPL27A, FNDC1, MOGS, DDX39B, DNAJA2, YWHAB, PABPC1, PSMB7, SEC61B, RPL15, S100A7, NME1-NME2, NAP1L1, RPL3, TPR, SNRPE, ADD3, PTPN12, CHTOP, BTF3, IGLL5, AP3D1, RSF1, ARHGEF17, NNMT, APOC3, HMGN2, CD44, GBF1, CDC37, APOL2, CSNK2A1, AHCY, CEP152, FARSA, ALB, EXOSC9, HDGFL2, SRPRB, AFP, VARS1, ATP5F1B, KRAS, SDC4, KRT6B, TUBB, DDX18, MRPL34, PDLIM4, CEP250, HTRA1, RBM14, UBA1, COL6A2, MYL9, C1QTNF3, APC2, KRT7, ELAVL1, GYS1, EIF3A, SEC11A, FLNA, COPZ1, CAP1, NIFK, LGALS7, PSMC1, RPLP2, USP15, AARS1, TARS1, KRT82, CBX3, SRSF3, EIF3M, MGP, ANXA4, MIF, DNAJC8, TPM2, ZNF326, DDX17, SRP54, TGFB1, RPL9, ILF3, FBLN2, H2AX, SERPINE1, RPL12, HABP2, DIMT1, POLR2A, FTH1, MYH9, RPL37A, HSPB1, IBTK, ENAH, SERPINF2, SELENOH, NOP10, SRP9, DDX3X, CTTN, FAU, PNO1, MYL6, CCAR1, ABCF2, GYS2, KRR1, G3BP1, ESYT1, NOP56, LIMS2, A2M, GSN, GSTP1, ENO2, RPL36, KPNB1, DCTN1, NRP1, SNRPD2, UBE2R2, ANXA6, P3H1, PSMD2, SSB, CIRBP, UTP25, ARHGEF7, PLEC, RPS4X, RPL35A, CD81, RTCB, PRDX4, MYL6B, EIF2A, TGM2, PFN1, RPS25, LENG1, RPL24, LOXL2, SET, CHCHD3, CCT3, RPL13, SRSF9, RPS19, TAGAP, TUBB2A, LIMS1, ITGA11, EMILIN1
Column: PRCA-10-51-s001.xlsx-All_proteins_and_fold_changes-Unnamed_2; PRCA-10-51-s001.xlsx-QSpec_statistical_analysis-Unnamed_1; PRCA-10-51-s001.xlsx-All_proteins_adhesome_LIM-Unnamed_1
Caption: Supplementary data: General Sample and Data Analysis Statistics  Click here for additional data file

Genes (232): TRIO, ARHGAP24, NEXN, ITGB6, PKD1, VAV2, CAPN1, CAPN2, RHOU, SH2B1, ITGA8, KTN1, ITGAM, MACF1, GIT1, LPP, ASAP1, ITGB2, HAX1, ITGA6, INSR, SHC1, ITGA11, ANKRD28, STARD13, DOCK1, CSRP1, LASP1, RAPGEF1, FBLIM1, ITGA3, PTPN12, PRKACA, PLAUR, SH3KBP1, FYN, SHARPIN, ITGB7, ITGB4, BCAR1, ABL1, HSPB1, SLC3A2, SSH1, TRIP6, KEAP1, PPM1F, PTK2, CORO2A, FERMT1, MAPK8, ARPC2, ABI1, ITGAD, NRP1, TUBA4A, TES, PIP5K1C, PTK2B, PLEC, FHL2, CRKL, PTPN11, SDC2, SDC4, ASAP3, RHOA, NF2, CEACAM1, TSPAN1, CBL, ILKAP, NCK2, THY1, ASAP2, ARHGEF7, PALLD, CD47, ITGB5, TNS2, PDPK1, PPP2CA, INPPL1, ROCK1, ITGA1, RNF185, PPM1M, ELMO1, PRKCE, CRK, LAYN, ITGB8, ARHGEF6, TUBA1A, PTPN6, ARHGEF12, ADAM12, TUBA1B, ITGA5, SLC16A3, GRB7, PABPC1, RAVER1, VCL, TLN1, KCNH2, TESK1, CSK, GAB1, SMPX, PTPN2, ITGB1, BCAR3, ARHGEF2, LIMS2, MARCKS, SORBS2, VAV3, DNM2, ITGA4, ITGAE, CTTN, FLNA, LDB3, FERMT2, ACTN1, CFL1, PARVA, ITGA9, FERMT3, CYTH2, DEFA6, CAV1, RACK1, PTPRO, TGFB1I1, ZYX, ITGA10, ITGAL, ZFYVE21, RNF5, GIT2, VAV1, SLC9A1, PIK3CA, LRP1, SOS1, MSN, AJUBA, PFN1, PAK1, SYNM, LIMK1, AGAP2, MYOM1, SVIL, HRAS, ARHGAP32, MYH9, ARHGAP26, RAC1, ARHGAP35, PRKCD, NUDT16L1, SRC, LYN, NDEL1, PEAK1, PTPRF, ACTB, MAPK8IP3, ITGB1BP1, PTPRH, GRB2, PTPN1, VASP, ITGAV, ITGB3BP, PRKCA, RASA1, SORBS1, CASS4, EZR, ITGA2, ITGAX, PXN, NRP2, PLD1, RDX, TNS1, ARHGAP5, SORBS3, PDE4D, CORO1B, CALR, ITGA7, ABI2, PRKD1, PVR, ABI3, SPTLC1, PRNP, DLC1, LPXN, TUBA8, INPP5D, ARF1, SYK, HSPA2, STAT3, LIMS1, TRPM7, PRKCQ, PARVB, TIAM1, ITGB3, MAPK1, PTEN, PTPRA, ENAH, ILK, PLCG1, ENG, CASP8, OSTF1, NEDD9, IRS1, SIRPA, PPFIA1, VIM, SDCBP, AKT1
Column: PRCA-10-51-s001.xlsx-Adhesome_proteins-Supplementary_data_List_of_Adhesome_proteins; PRCA-10-51-s001.xlsx-Adhesome_proteins-Unnamed_1
Caption: Supplementary data: General Sample and Data Analysis Statistics  Click here for additional data file

Genes (24): PDLIM7, PDLIM1, FHL1, LMO7, TGFB1I1, PDLIM2, LPP, PXN, PDLIM4, CSRP2, CSRP1, PDLIM5, LIMS1, LIMA1, MICAL3, ZYX, FHL3, LMCD1, TRIP6, FHL2, LIMS2, FBLIM1, TES, LASP1
Column: PRCA-10-51-s001.xlsx-Gene_Ontology-Supplementary_data_List_of_LIM_proteins_and_DAVID_analysis
Caption: Supplementary data: General Sample and Data Analysis Statistics  Click here for additional data file

Genes (74): RHOA, SDC2, FHL2, ARHGAP24, PTK2, GIT2, PTPN12, EZR, MARCKS, CSK, SORBS2, ZYX, TRIP6, VIM, TLN1, ILKAP, PXN, TNS1, SORBS3, SLC3A2, TUBA1B, PLEC, NRP2, PARVA, STAT3, ITGB5, MACF1, ILK, ACTN1, ANKRD28, THY1, ARPC2, LPP, ITGAV, CFL1, CALR, SDC4, FERMT2, FLNA, ARHGEF2, ITGA5, CTTN, CAV1, HSPB1, LASP1, NEXN, FERMT3, PALLD, ITGA11, PABPC1, FBLIM1, LRP1, ARHGEF7, VASP, MSN, CAPN2, NRP1, ENAH, TGFB1I1, RAC1, VCL, CSRP1, CAPN1, MAPK1, LIMS2, TES, ITGB3, MYH9, ITGA3, TUBA4A, LIMS1, ITGB1, RACK1, PFN1
Column: PRCA-10-51-s001.xlsx-All_proteins_adhesome_LIM-Unnamed_15
Caption: Supplementary data: General Sample and Data Analysis Statistics  Click here for additional data file

Genes (21): CSRP1, LASP1, LIMS1, FBLIM1, CSRP2, PXN, LPP, PDLIM1, TES, FHL2, FHL3, TRIP6, PDLIM5, ZYX, FHL1, LMO7, LIMS2, PDLIM2, TGFB1I1, LIMA1, LMCD1
Column: PRCA-10-51-s001.xlsx-All_proteins_adhesome_LIM-Unnamed_19
Caption: Supplementary data: General Sample and Data Analysis Statistics  Click here for additional data file

Paper: PMC4737105
